Source: Rummagene, which extracts columns of genes from supplementary tables. Genes are given as human symbols even where the study used another organism, and not in the table's order.

Genes (7): XPO5, XPO1, XPO7, XPOT, XPO4, XPO6, CSE1L
Column: 12672_2025_Article_1748.nxml-Table_1-Exportins; 12672_2025_1748_MOESM1_ESM.docx-0-Table_1

Genes (76): XPO1, CHMP7, SASS6, ELP3, NUP107, CCDC25, XPO7, NUP58, XPO5, RBL1, USP31, EIF2S2, NAA16, PSAT1, IARS1, UBXN6, RAE1, ATXN2L, ERI1, TPX2, BUB1, PDS5B, PCM1, TBC1D24, DPM1, MARS1, RNF40, NAA25, POLR3E, SRPK1, PNPT1, ANKS1A, ATAD5, WDR75, CSE1L, MOCS3, VPS37A, CNOT7, MPHOSPH8, SLC7A5, XPO4, MTHFD1L, PTPN11, UBE2V1, XRCC2, RNF6, XPO6, ANAPC1, CIP2A, DENR, INTS9, CDK5RAP1, TBC1D10B, INTS10, PROSER1, HCFC1, TOP2A, NELFCD, MDC1, WDR43, FBXL19, PMS1, RPL7L1, GTF3C1, CCAR2, CPAP, XPOT, POLR1A, VAPB, GPALPP1, AKAP11, ABCF1, TPP2, SETD1A, TTI1, HSP90AB1
Column: 12672_2025_1748_MOESM1_ESM.docx-1-Table_2

Paper: PMC11711428
